Paper: PMC11974007
Source: Rummagene, which extracts columns of genes from supplementary tables. Genes are given as human symbols even where the study used another organism, and not in the table's order.

Column: 41065_2025_400_MOESM1_ESM.docx-5-The_degree_of_the_top_10_target_genes
Genes (5): GRB2, IL2, MTOR, SLFN12, STAT5A

Column: 41065_2025_400_MOESM1_ESM.docx-5-The_degree_of_the_top_10_target_genes_2
Genes (5): HBEGF, ICOS, IKZF2, IL2RA, SHC1

Column: 41065_2025_400_MOESM1_ESM.docx-5-The_degree_of_the_top_10_target_genes_3
Genes (6): HBEGF, ICOS, IL2, SHC1, SLFN12, STAT5A
